Paper: PMC10287711 (part 3 of 4)
Gene lists read by software from the paper's tables and supplementary files (Rummagene). Names were converted to human gene symbols, whatever the organism studied; row order is not kept.

Column: 41467_2023_39287_MOESM13_ESM.xlsx-DiscoveryHypoxia_peptides-Gene_names
Genes (1860): A1BG A2M AAMP AARS1 ABAT ABCB4 ABHD11 ABHD14B ABI1 ABI3BP ABRACL ACAA2 ACAT1 ACAT2 ACLY ACO1 ACO2 ACOT1 ACOT7 ACP1 ACP5 ACTB ACTBL2 ACTG1 ACTL6A ACTN1 ACTN2 ACTN4 ACTR1A ACTR2 ACTR3 ACY1 ACYP1 ADAM10 ADAM17 ADAM8 ADAM9 ADAMTS1 ADAMTS12 ADAMTS4 ADAMTSL1 ADGRG1 ADGRG6 ADH5 ADIRF ADISSP ADK ADM ADPRS ADSL ADSS2 AEBP1 AFF1 AFP AGR2 AGRN AGT AHCY AHNAK AHSA1 AHSG AIFM1 AIMP1 AIMP2 AK1 AK2 AKR1A1 AKR1B1 AKR1C1 AKR1C2 AKR1C3 AKR7A2 ALAD ALB ALCAM ALDH16A1 ALDH1A2 ALDH1L1 ALDH2 ALDH4A1 ALDH7A1 ALDH9A1 ALDOA ALDOC ALYREF AMIGO2 ANG ANGPT1 ANGPTL1 ANGPTL4 ANK1 ANP32A ANP32B ANP32E ANPEP ANXA1 ANXA2 ANXA3 ANXA5 ANXA6 AP1B1 AP1G1 AP1M2 AP2A1 AP2A2 AP2B1 APEH APEX1 APLP2 APOA1 APOB APOD APOH APP APRT ARCN1 AREG ARHGAP1 ARHGAP23 ARHGDIA ARHGDIB ARPC1A ARPC1B ARPC2 ARPC3 ARPC4 ARPC5 ARPC5L ARPP19 ARRB1 ARRDC1 ARSA ASAH1 ASL ASNS ASS1 ATIC ATOX1 ATP1A1 ATP1B1 ATP5F1B ATP6AP1 ATP6V1A ATP6V1C1 ATP6V1E1 ATP8A2 ATP8B1 ATRN AXDND1 AXL AZGP1 B2M B4GALT1 B4GALT4 B4GALT5 B4GAT1 BAG2 BAG3 BAG6 BAMBI BANF1 BASP1 BAX BAZ1A BAZ2B BCAM BCAS1 BCAT1 BCAT2 BCCIP BCHE BGN BID BIN1 BKGD BLM BLMH BLVRA BLVRB BMP1 BOLA2 BPNT1 BROX BSG BTD BTF3 BTF3L4 BZW1 BZW2 C11orf68 C19orf33 C1QBP C1QTNF3 C1R C1S C3 C4A C9orf152 CA12 CA2 CAB39 CACYBP CAD CALD1 CALM1 CALML5 CALR CALU CAND1 CANT1 CANX CAP1 CAP2 CAPG CAPN1 CAPN2 CAPNS1 CAPRIN1 CAPZA1 CAPZA2 CAPZB CARD11 CARHSP1 CARS1 CASP3 CAST CAT CAV1 CAVIN1 CBR1 CBR3 CBS CBX1 CBX3 CBX5 CCAR2 CCDC158 CCDC180 CCDC183 CCDC6 CCDC80 CCN1 CCN2 CCN4 CCN5 CCS CCT2 CCT3 CCT4 CCT5 CCT6A CCT7 CCT8 CD109 CD248 CD276 CD320 CD44 CD59 CD81 CD9 CDC37 CDC42 CDCP1 CDH1 CDH13 CDH2 CDH3 CDH4 CDO1 CDV3 CELSR2 CEP170 CFB CFDP1 CFH CFI CFL1 CFL2 CFP CHD4 CHI3L1 CHID1 CHMP1A CHMP3 CHMP4A CHORDC1 CHST11 CHST14 CHST15 CIAO1 CIRBP CKAP4 CKB CKMT1A CLEC11A CLEC1B CLEC3B CLIC1 CLIC4 CLN5 CLOCK CLSTN1 CLSTN2 CLSTN3 CLTB CLTC CLTCL1 CLU CMBL CMPK1 CNBP CNDP2 CNN1 CNN2 CNN3 CNOT12 CNP CNPY2 CNPY3 COA4 COCH COL11A1 COL12A1 COL16A1 COL18A1 COL1A1 COL1A2 COL3A1 COL4A1 COL4A2 COL4A5 COL5A1 COL5A2 COL5A3 COL6A1 COL6A2 COL6A3 COL7A1 COL8A1 COMT COPA COPB1 COPB2 COPE COPG1 COPG2 COPS3 COPS4 COPS5 COPS7A COPS9 CORO1B CORO1C COTL1 COX17 COX6B1 CPA4 CPD CPE CPNE1 CPOX CPPED1 CPQ CPSF6 CPVL CPXM2 CRABP2 CRAT CREG1 CRIM1 CRIP1 CRIP2 CRK CRKL CRTAP CRYL1 CRYM CRYZ CS CSE1L CSF1 CSF2 CSF2RA CSNK1A1 CSPG4 CSRP1 CST1 CST2 CST3 CST4 CSTB CTBS CTHRC1 CTNNA1 CTNNA2 CTNNB1 CTNND1 CTNND2 CTPS1 CTSA CTSB CTSC CTSD CTSF CTSL CTSV CTSZ CTTN CUL1 CUTA CX3CL1 CXCL1 CXCL12 CXCL2 CXCL8 CYB5A CYCS CYFIP1 CYRIB CYTL1 CZIB DAG1 DARS1 DAZAP1 DBI DBN1 DBNL DCBLD1 DCBLD2 DCN DCPH1 DCPS DCTD DCTN1 DCTN2 DCTPP1 DCUN1D1 DCXR DDAH1 DDAH2 DDB1 DDB2 DDR1 DDT DDX1 DDX21 DDX27 DDX39B DDX3X DDX42 DEFB113 DEK DENR DGKI DHPS DHX15 DHX9 DIAPH1 DIP2B DKC1 DKK1 DKK3 DLD DLG1 DLG3 DLST DMD DNAAF11 DNAH2 DNAH6 DNAH7 DNAH8 DNAJC13 DNAJC7 DNAJC8 DNAJC9 DNASE1 DNASE2 DNMT1 DNPEP DNPH1 DOCK3 DOCK5 DPP3 DPP7 DPY30 DPYS DPYSL2 DPYSL3 DR1 DRG1 DSC2 DSC3 DSG2 DSG4 DSP DSTN DUT DYNC1H1 DYNC1I2 DYNLL2 DYNLRB1 ECH1 ECHS1 ECI1 ECM1 EDF1 EDIL3 EDN1 EEA1 EEF1A1 EEF1A2 EEF1B2 EEF1D EEF1E1 EEF1G EEF2 EFEMP1 EFEMP2 EFNA1 EFNA5 EFNB2 EFTUD2 EGFR EHD1 EHD2 EHMT2 EIF1 EIF1AX EIF2A EIF2B1 EIF2S1 EIF2S2 EIF3A EIF3B EIF3D EIF3F EIF3G EIF3J EIF3K EIF3L EIF3M EIF4A1 EIF4A2 EIF4B EIF4E EIF4G1 EIF4H EIF5 EIF5A EIF5B EIF6 ELAVL1 ELOB ELOC EMD EMILIN1 EMILIN2 EML2 ENO1 ENO2 ENOPH1 ENPP1 ENPP2 ENSA EPCAM EPHA2 EPHB2 EPPK1 EPRS1 EPS15L1 EPS8L2 ERAP1 ERAP2 ERBB2 ERBB3 ERH ERLEC1 ERP29 ERP44 ESAM ESD ESYT1 ETF1 EWSR1 EXT1 EXT2 EXTL2 EZR F11R F2 F3 FABP5 FAH FAHD1 FAM120A FAM185A FAM20C FAM3B FAM3C FARSA FASN FAT1 FBLN1 FBLN7 FBN1 FBN2 FBP1 FBP2 FBXL12 FDPS FEN1 FERMT2 FGFR1 FH FHL1 FHOD1 FIS1 FJX1 FKBP10 FKBP14 FKBP1A FKBP2 FKBP3 FKBP4 FLNA FLNB FLNC FN1 FNTA FREM2 FSCN1 FST FSTL1 FSTL3 FTH1 FTL FUBP1 FUCA1 FUCA2 FUS G3BP1 G6PD GAA GALC GALM GALNS GALNT2 GALNT5 GALNT6 GANAB GAPDH GART GAS6 GATD3 GBA1 GBE1 GC GCA GCLC GCNT2 GCSH GDF15 GDI1 GDI2 GFOD1 GFPT2 GFRA1 GFRA3 GFUS GGCT GGH GIPC2 GLA GLB1 GLG1 GLO1 GLOD4 GLRX GLRX3 GLTP GLUD1 GM2A GMDS GMFB GMPR2 GMPS GNA13 GNAS GNB1 GNG12 GNPDA1 GNPNAT1 GNPTG GNS GOLM1 GORASP2 GOSR1 GOT1 GOT2 GPC1 GPD1L GPI GPNMB GPS1 GPX3 GRB2 GRHPR GRN GRPEL1 GSN GSPT2 GSR GSS GSTM3 GSTO1 GSTP1 GSTZ1 GTF2A1 GTF2I GTF3C3 GXYLT1 GYG1 H1-0 H1-10 H1-2 H1-3 H1-4 H1-5 H3-3A H3C1 H3C15 H4C1 HADH HAGH HARS1 HBA1 HCFC1 HDDC2 HDDC3 HDGF HDGFL2 HDGFL3 HDHD2 HDLBP HEBP1 HEBP2 HERC2 HEXA HEXB HGFAC HIBADH HIBCH HINT1 HIP1R HK1 HLA-A HLA-B HMBS HMCN1 HMGA1 HMGB1 HMGB2 HMGB3 HMGCS1 HMGN1 HMGN2 HMGN3 HMGN4 HMGN5 HNRNPA0 HNRNPA1 HNRNPA2B1 HNRNPA3 HNRNPAB HNRNPC HNRNPD HNRNPDL HNRNPF HNRNPH1 HNRNPH2 HNRNPH3 HNRNPK HNRNPL HNRNPM HNRNPR HNRNPU HNRNPUL2 HOOK3 HP1BP3 HPRT1 HSBP1 HSD17B10 HSP90AA1 HSP90AB1 HSP90B1 HSPA13 HSPA4 HSPA4L HSPA5 HSPA8 HSPA9 HSPB1 HSPD1 HSPE1 HSPG2 HSPH1 HTRA1 HUWE1 HYOU1 HYPK IAH1 IARS1 IARS2 ICAM1 ICAM2 ICOSLG IDE IDH1 IDH2 IDI1 IDS IDUA IFI30 IFI35 IFT25 IGF1 IGF2 IGF2R IGFBP1 IGFBP2 IGFBP3 IGFBP4 IGFBP5 IGFBP6 IGFBP7 IGFBPL1 IGSF3 IL11 IL17C IL1RAP IL6 IL6ST ILF2 ILF3 IMPA1 INHBA INPP1 IPO4 IPO5 IPO7 IPO9 IQGAP1 IQGAP2 ISG15 ISOC1 IST1 ISYNA1 ITGA2 ITGA3 ITGA6 ITGB1 ITGBL1 ITIH1 ITIH2 ITIH3 ITM2B ITPR3 JAG1 JCAD JPT1 JUP KARS1 KATNAL2 KHDRBS1 KHSRP KIF23 KIF26B KIF5B KISS1 KLF7 KLHL26 KLK11 KLK6 KNG1 KPNA2 KPNA3 KPNA4 KPNB1 KRR1 KRT1 KRT10 KRT18 KRT19 KRT2 KRT28 KRT35 KRT38 KRT7 KRT79 KRT8 KRT9 KTN1 KYNU L1CAM LACTB2 LAMA2 LAMA4 LAMA5 LAMB1 LAMB2 LAMB3 LAMC1 LAMC2 LAMP1 LAMP2 LAMTOR5 LANCL1 LAP3 LARS1 LASP1 LAYN LCN2 LCP1 LDHA LDHB LDLR LDLRAD3 LFNG LGALS1 LGALS3 LGALS3BP LGMN LHPP LIF LIN7C LIPA LMAN2 LMNA LMNB1 LMNB2 LNPEP LONP1 LONP2 LOX LOXL1 LOXL2 LOXL3 LRATD2 LRG1 LRP1 LRRC47 LRRC59 LRRC74A LRRFIP1 LSM2 LSM3 LSM4 LSM5 LSM8 LSR LTA4H LTBP1 LTBP2 LTBP3 LTBP4 LTF LUM LXN LYPD3 LYPD6B LYPLA1 LZIC LZTS3 MACROH2A1 MAN1A1 MAN1B1 MAN2A1 MAN2B1 MAN2B2 MANBA MANF MAP10 MAP1B MAP1LC3A MAP4 MAP7 MAPK1 MAPK14 MAPK15 MAPK1IP1L MAPRE1 MARCKS MARCKSL1 MAT2A MAT2B MATN3 MATR3 MAVS MB MBLAC2 MBTPS1 MCAM MCM3 MCM6 MCMDC2 MCPH1 MCTS1 MDH1 MDH2 MDK ME1 MEGF6 MEMO1 MET METAP2 METRNL MFAP2 MFGE8 MGAT2 MGAT5 MGP MIEN1 MIF MINPP1 MIX23 MKI67 MLKL MMP1 MMP14 MMP2 MORC3 MRC2 MSLN MSN MTAP MTMR4 MTPN MUC1 MUC5AC MUC5B MUC6 MVP MXRA5 MXRA8 MYDGF MYH14 MYH9 MYL6 MYL9 MYO1B MYO1C MYOF MYOM2 NACA NAGA NAGK NAGLU NAIP NAMPT NANS NAP1L1 NAP1L4 NAPA NAPRT NARS1 NASP NAXE NCAM2 NCKAP1 NCR3LG1 NDNF NDUFAB1 NDUFV2 NEB NECTIN1 NECTIN2 NECTIN4 NEDD8 NEO1 NEU1 NEURL1 NF2 NHERF1 NHERF2 NIBAN2 NID2 NIF3L1 NIT2 NKX3-2 NLN NMB NME1 NME2 NMT1 NOL3 NOP58 NOTCH2 NPC1 NPC2 NPEPL1 NPEPPS NPM1 NPM3 NPNT NPTXR NQO1 NRAS NRBP1 NRCAM NRDC NRP1 NRP2 NSFL1C NT5C2 NT5DC1 NT5E NUCB1 NUCB2 NUCKS1 NUCLEOLIN NUDC NUDCD1 NUDT1 NUDT2 NUDT21 NUDT5 NUMA1 NUS1 NUSAP1 NUTF2 NXN OAF OCLN OLA1 OLFM1 OLFML2B OLFML3 OR2Z1 OR51A7 OSMR OSTF1 OTUB1 OTUD6B OXCT1 OXSR1 P3H1 P4HB PA2G4 PABPC1 PABPC4 PABPN1 PACSIN2 PADI2 PAFAH1B1 PAFAH1B2 PAFAH1B3 PAICS PAIP1 PAK2 PALM PAM PARK7 PARP1 PARVA PAXX PBDC1 PCBD1 PCBP1 PCBP2 PCDH1 PCMT1 PCNA PCNP PCOLCE PCOLCE2 PCP4 PCSK1N PCSK5 PDAP1 PDCD1LG2 PDCD5 PDCD6 PDCD6IP PDE3B PDE6D PDGFRB PDIA3 PDIA4 PDIA6 PDLIM1 PDLIM5 PDLIM7 PDS5B PDXK PDZD11 PEA15 PEBP1 PEPD PFAS PFDN2 PFDN4 PFDN5 PFDN6 PFKL PFKM PFKP PFN1 PFN2 PGAM1 PGD PGK1 PGK2 PGLS PGM1 PGM2 PGM3 PGP PHB2 PHGDH PHLDA3 PHPT1 PIK3CB PIK3IP1 PIN1 PIN4 PIP PIR PITPNA PITPNB PKIB PKM PLA2G15 PLAT PLAU PLAUR PLBD2 PLD3 PLEC PLG PLIN3 PLOD1 PLOD2 PLOD3 PLPBP PLS1 PLS3 PLTP PLXNA1 PLXNB2 PNP PNPLA6 PODXL POFUT1 POLE3 POLR2H POR POSTN PPA1 PPA2 PPAT PPIA PPIB PPIC PPIE PPIF PPIH PPIL1 PPIL3 PPM1A PPM1F PPM1G PPP1CA PPP1CB PPP1CC PPP1R14B PPP1R7 PPP2CA PPP2R1A PPP3CA PPP3R1 PPP4C PPP4R2 PPP4R3A PPP5C PPP6C PPT1 PPT2 PRCP PRDX1 PRDX2 PRDX3 PRDX4 PRDX5 PRDX6 PREP PREPL PRKACA PRKCSH PRMT1 PRMT5 PRMT6 PRNP PROCR PRPF19 PRPH PRRC1 PRSS22 PRSS23 PRSS8 PSAP PSAT1 PSG4 PSIP1 PSMA1 PSMA2 PSMA3 PSMA4 PSMA5 PSMA6 PSMA7 PSMB1 PSMB10 PSMB2 PSMB3 PSMB4 PSMB5 PSMB6 PSMB7 PSMB8 PSMB9 PSMC1 PSMC2 PSMC3 PSMC4 PSMC5 PSMC6 PSMD1 PSMD11 PSMD13 PSMD14 PSMD2 PSMD3 PSMD5 PSMD6 PSMD7 PSMD8 PSMD9 PSME1 PSME2 PSME3 PSMG1 PSPC1 PSPH PTBP1 PTGES3 PTGFRN PTGR1 PTGR2 PTK2 PTK7 PTMA PTMS PTN PTPA PTPN11 PTPRF PTPRG PTPRJ PTPRK PTPRS PTX3 PUDP PUF60 PURB PVR PXDN PYCARD PYGB PYGL PYM1 PZP QDPR QNG1 QPCT QPRT QSOX1 QSOX2 RAB10 RAB14 RAB1B RAB2A RAB35 RAB7A RABL6 RAC1 RACK1 RAD23A RAD23B RALA RAN RANBP1 RANBP3 RANBP6 RANGAP1 RARS1 RB1 RBBP4 RBBP7 RBBP9 RBM3 RBM39 RBM8A RBMX RBP4 RCC2 RCN1 RCN3 RDX REEP6 REXO2 RGMB RGS10 RHOB RHOC RIDA RMDN1 RNASE4 RNASET2 RNF17 RNH1 RNPEP RPA1 RPA2 RPA3 RPE RPIA RPL10A RPL11 RPL12 RPL13 RPL13A RPL14 RPL15 RPL18 RPL21 RPL22 RPL23 RPL23A RPL27 RPL29 RPL3 RPL30 RPL31 RPL35 RPL38 RPL4 RPL5 RPL6 RPL7 RPL7A RPL9 RPLP0 RPLP1 RPLP2 RPRD1B RPS10 RPS12 RPS14 RPS15A RPS16 RPS17 RPS18 RPS19 RPS2 RPS20 RPS21 RPS23 RPS24 RPS25 RPS28 RPS3 RPS3A RPS4X RPS5 RPS7 RPS8 RPS9 RPSA RRBP1 RSL1D1 RSU1 RTN4 RTRAF RUFY1 RUVBL1 RUVBL2 S100A11 S100A13 S100A14 S100A16 S100A3 S100A4 S100A6 S100P SAE1 SAFB SAMD9L SBDS SCAMP3 SCAPER SCARB2 SCFD1 SCG2 SCIN SCOC SCPEP1 SCRIB SCRN1 SDC1 SDC4 SDCBP SDF4 SDHA SDSL SEC13 SEC16A SEC22B SEC23A SEC24C SEC31A SELENBP1 SEMA3C SEMA3F SEMA4B SEMA4C SEMA7A SEPHS1 SERBP1 SERPINA1 SERPINA10 SERPINA3 SERPINA5 SERPINA7 SERPINB1 SERPINB2 SERPINB6 SERPINB8 SERPINB9 SERPINC1 SERPINE1 SERPINE2 SERPINF2 SERPINH1 SET SEZ6L2 SF1 SF3A1 SF3B2 SF3B3 SF3B4 SFN SFPQ SFRP2 SGCE SGTA SH3BGRL SH3BGRL2 SH3BGRL3 SHISA5 SHMT1 SHPK SHTN1 SIAE SIL1 SKP1 SLC12A2 SLC1A4 SLC1A5 SLC2A1 SLC39A10 SLC39A6 SLC3A2 SLC7A5 SLC9B2 SLTM SMARCC2 SMCO2 SMPD1 SMS SND1 SNRNP200 SNRPA SNRPD1 SNRPD2 SNRPD3 SNRPE SNRPF SOD1 SOD2 SOD3 SORD SORT1 SPARC SPINT1 SPINT2 SPOCK1 SPR SPTAN1 SPTBN1 SPTBN5 SRGN SRI SRP14 SRP9 SRPX SRSF1 SRSF3 SRSF9 SSB SSBP1 SSC5D SSRP1 ST14 STAM STARD10 STAT1 STC1 STC2 STIP1 STMN1 STMN2 STON2 STRAP STX12 STX6 STX7 SUB1 SUCLG1 SUCLG2 SULF1 SULF2 SUMF2 SUMO1 SUMO2 SUMO3 SUPT16H SUPT5H SUPT6H SWAP70 SYNCRIP SYNE2 TACSTD2 TAGLN TAGLN2 TALDO1 TARDBP TARS1 TATDN1 TBCA TBCB TCN1 TCP1 TDO2 TERF2IP TFF1 TFF3 TFG TFPI TFRC TGFB1 TGFB2 TGFBI TGM2 THBD THBS1 THBS3 THOP1 THUMPD1 THY1 TIA1 TIGAR TIMM13 TIMM8A TIMM9 TIMMDC1 TIMP1 TIMP2 TIMP3 TINAGL1 TKFC TKT TLN1 TLN2 TMA7 TMEM132A TMEM209 TMEM255A TMOD3 TMPO TMSB10 TMSB4X TMTC2 TNC TNFRSF10B TNFRSF11B TNFRSF12A TNFRSF21 TNPO1 TOM1L2 TOMM22 TOMM70 TOP1 TOP2B TOR1B TP53I3 TPBG TPD52 TPD52L1 TPD52L2 TPI1 TPM1 TPM2 TPM3 TPM4 TPP1 TPP2 TPR TPT1 TRANK1 TRAPPC3 TRIM11 TRIM16 TRIM25 TRIM28 TRIM66 TRIP10 TRMT112 TSC22D4 TSEN2 TSN TSNAX TSPAN1 TSPAN14 TSPAN4 TSPAN7 TSPAN8 TSTD1 TTC5 TTN TTYH3 TUBA1C TUBB TUBB3 TUBB4A TUBB4B TUBB6 TUBB8 TWF1 TWF2 TWSG1 TXN TXN2 TXNDC12 TXNDC17 TXNDC5 TXNL1 TXNRD1 TXNRD2 U2AF2 UAP1 UBA1 UBA2 UBA52 UBE2A UBE2G1 UBE2I UBE2K UBE2L3 UBE2M UBE2N UBE2V1 UBE2V2 UBFD1 UBXN1 UCHL3 UFC1 UFM1 UGDH UGGT1 UGP2 ULBP2 ULK2 UQCRH UROD USP14 USP39 USP5 USP7 UXS1 VAMP8 VAPA VAPB VARS1 VASN VASP VAT1 VAV2 VBP1 VCAN VCL VCP VEGFA VEGFC VIM VLDLR VNN1 VNN2 VPS26A VPS28 VPS29 VPS35 VTA1 VTN VWCE WARS1 WDR1 WDR12 WDR5 WDR77 XPNPEP1 XPO1 XPO5 XPOT XRCC5 XRCC6 XRN2 XTBD1 YAP1 YARS1 YBX1 YBX3 YIPF3 YWHAB YWHAE YWHAG YWHAH YWHAQ YWHAZ ZBED5 ZBTB43 ZDHHC19 ZFR ZG16B ZNF207 ZNF517 ZNF646 ZNF706 ZYX

Column: 41467_2023_39287_MOESM13_ESM.xlsx-ValidationHypoxia_peptides-Mapped_Genes
Genes (993): A2ML1 ABCC1 ABI2 ACACB ACAP3 ACOT1 ACSL4 ACSL6 ACTC1 ACTG1 ACTG2 ACTL6B ACTN1 ACTN2 ACTR1B ACTR3B ADAMTS15 ADAMTS17 ADD2 ADGRE2 ADSS1 AFM AGAP3 AGO1 AGO3 AGO4 AGR3 AHCYL2 AK5 AKR1B15 AKR1C1 AKR1C4 AKR7L AKT3 ALDH1A2 ALDOC ALOXE3 ALPG AMBRA1 ANGPTL1 ANK1 ANK2 ANKRD17 ANO8 ANP32B ANP32D ANXA5 ANXA6 ANXA8 AOC2 AP1M1 AP1S2 AP2A2 AP2B1 AP3B2 AP3M2 APBB1IP APLP2 APOBEC3A APOBEC3D ARF1 ARF4 ARFGAP3 ARFGEF1 ARHGAP29 ARHGEF11 ARHGEF35 ARHGEF5 ARHGEF6 ARID1B ARL8B ARPC1A ARPC5L ARPP19 ASAP1 ATAD3A ATAD3C ATF1 ATP1A3 ATP2A1 ATP2A3 ATP2B4 ATP6V0A1 ATP6V1B1 ATP6V1E2 ATP6V1G2 B3GAT1 B3GNT8 B4GALNT4 B4GALT6 BBOF1 BCL2L12 BCL7B BCLAF1 BCOR BCR BICD1 BIRC3 BMAL2 BMP5 BNIP2 BOD1 BOD1L2 BRD2 BRD3 BSN BTF3L4 BTN2A2 BZW1 C1RL C4B_2 CAB39L CALB1 CAMK1 CAMK2A CAMK2B CAMK4 CAND2 CANX CAP2 CAPNS2 CAPZA2 CARD16 CASP12 CASTOR1 CBLN1 CBR3 CBX1 CBX5 CBX6 CCDC57 CCL13 CCT6B CCZ1 CD93 CDC34 CDC42BPA CDH3 CDK11A CDK13 CDK3 CDK4 CDKN2B CELF2 CELSR1 CENPU CEP170B CETN1 CETN3 CFAP77 CFD CFHR1 CFHR3 CFL2 CGNL1 CHD2 CHD5 CHML CHRNB1 CHST13 CHSY1 CKM CKMT2 CLASP2 CLGN CLIC5 CLIC6 CLIP2 CLMP CLSTN2 CLTB CLTCL1 CNN2 CNNM2 CNTN5 CNTNAP3B CNTNAP3C COL11A1 COL11A2 COL2A1 COL4A5 COPG2 CORO1A CORO1C CORO6 CPN2 CPS1 CRABP1 CREBBP CRISP2 CRKL CRMP1 CSNK1A1L CSNK1E CSNK1G1 CSNK1G2 CSNK2A2 CSNK2A3 CST1 CST2 CSTF2T CTAG2 CTAGE1 CTBP2 CTDSPL CTNNA2 CTNNA3 CTPS2 CTSV CUL4A CXCL2 CXCL6 CYB5R2 CYFIP2 CYRIA CYTH1 CYTH3 CYTIP DCC DCHS1 DCN DDAH1 DDC DDI1 DDR2 DDTL DDX19B DDX25 DDX39A DDX3Y DDX5 DDX50 DENND10 DES DHFR2 DHX30 DIP2A DIP2C DKK2 DLG2 DLG4 DMD DNAJB4 DNM1 DNM3 DOCK6 DOCK8 DPH7 DPYS DPYSL3 DSC3 DST DYNC1I1 DYNC1LI2 DYNLL2 DYNLRB2 EBF1 EBF4 EEA1 EEF1A2 EEF1B2 EFHD2 EFTUD2 EHBP1 EHD3 EIF1AY EIF1B EIF2S3B EIF3CL EIF4A2 EIF4E1B EIF4G3 EIF5A2 EIF5AL1 EML1 ENO3 ENPP7 EPB41L1 EPB41L3 EPB41L4B EPHA10 EPHA3 EPHA5 EPHB1 EPHB2 EPHB3 EPHX2 EPN3 EPPK1 ERBB4 ERC2 ERMN ERO1B ERVV-1 ESRP2 ETNPPL EVA1A EVPLL EXTL1 FAHD2B FAM20A FAM50B FBLL1 FBN2 FBN3 FBP2 FERMT1 FGD1 FKBP1C FLNA FLNC FLRT1 FLYWCH1 FOXA3 FOXK2 FOXO3 FRS3 FSTL4 FUBP1 FUBP3 FUT5 FXR2 FYN FZD2 G3BP2 GAGE6 GALNT13 GALNT3 GALNTL6 GAPDHS GATAD2A GATD3 GBF1 GBP2 GBP3 GBP5 GDAP2 GDF6 GDI1 GFAP GFPT2 GGTLC1 GIPC3 GIT2 GLB1L GLB1L3 GLUD2 GMEB1 GMFG GMPR GNA11 GNA12 GNAI1 GNAL GNB2 GNB4 GNG5B GNPDA2 GOLPH3L GORASP1 GPC6 GRK3 GSK3B GSPT2 GSTM2 GSTM4 GSTM5 GSTT2B GYS2 GZMK H2AB3 H2AC19 H2AZ2 HABP4 HAPLN1 HARS2 HBD HBZ HDAC1 HELQ HERC2 HEXIM2 HFE HHIPL2 HIP1 HK2 HK3 HKDC1 HLA-B HLA-E HMGB2 HMGCS2 HMGN3 HNRNPA1L2 HNRNPA1L3 HNRNPDL HNRNPH1 HNRNPH2 HNRNPLL HNRNPR HOMER1 HPCA HRAS HS3ST3A1 HSF2 HSP90AB1 HSPA1B HSPA2 HSPA4L HSPH1 HTRA2 HTRA3 ICE1 IDH2 IFITM3 IGBP1C IGF1R IMPA2 INPP5B INS-IGF2 IPO8 IQGAP2 IQGAP3 IRF2BP2 ITCH ITIH1 ITPKB JAG2 JUP KANK1 KANK2 KATNAL2 KCTD16 KCTD21 KCTD8 KDM3A KDM5D KHDRBS2 KIF13A KIF1B KIF2B KIF4B KIFC1 KLC2 KLC3 KLC4 KMT2C KPNA1 KPNA3 KPNA5 KRAS KRT10 KRT12 KRT14 KRT15 KRT16 KRT17 KRT19 KRT28 KRT35 KRT4 KRT6B KRT6C KRT7 KRT71 KRT72 KRT73 KRT75 KRT77 KRT79 KRT81 KRT85 LACTBL1 LAMA3 LAMB4 LAMC3 LARGE2 LARP1B LCP1 LDB2 LDHAL6A LDHB LIMD2 LIMS2 LIN7A LMBRD1 LMNB2 LOC102723996 LPA LRP1B LRP8 LRRC1 LRRC7 LRRC9 LTF LTK LUC7L LYSMD2 MACF1 MACROH2A2 MAD2L1BP MAGI1 MAGOHB MAN2A2 MAP1A MAP1LC3B MAP2K1 MAP2K6 MAP4K3 MAPK12 MAPK3 MAPK8IP3 MAPK9 MAPKAPK3 MAPRE2 MAPRE3 MARK1 MARK3 MASP1 MAT1A MATK MBD3 MBNL2 MCM5 MCM8 MCTS2 METTL18 MICAL2 MICALL2 MMP12 MMP7 MOB1A MORC1 MPIG6B MPPED1 MRFAP1L1 MROH1 MRTFA MSI1 MTA3 MTCL1 MTHFD1L MUC5AC MX2 MYH10 MYH11 MYH14 MYH2 MYL12A MYL3 MYL6B MYO18A MYO18B MYO1A MYO5A MZT2A NAA11 NAA16 NABP1 NAP1L4 NAPB NAV3 NBEA NCK2 NCOR2 NCS1 NDEL1 NDST2 NDST4 NECAP1 NEDD4 NFIA NGLY1 NID1 NIN NLGN1 NLGN4Y NLN NLRC5 NLRP7 NME2 NMT2 NOL4 NOMO3 NOTCH1 NSF NUCB2 NUDT16L1 NUDT4B NUMBL OBP2A OGDHL OSBP2 OSBPL10 OSBPL5 OSBPL6 OXCT2 PABPC1L PABPC1L2B PABPC3 PABPC4 PABPC4L PABPN1L PAGE2 PAK1 PAK3 PAK5 PALM2AKAP2 PAPOLB PAPOLG PAPSS2 PARD6G PARP12 PARVB PBX2 PCBP3 PCDH11Y PCDHA10 PCDHAC2 PCDHB12 PCDHB13 PCDHB4 PCDHB9 PCDHGA10 PCDHGA11 PCDHGA5 PCDHGA9 PCDHGB2 PCDHGB4 PCGF2 PCK1 PCYT1B PDHA2 PDIA4 PDPK1 PDS5A PER1 PEX1 PFKFB3 PFKL PFKM PGAM2 PGAM4 PGK2 PGRMC2 PHC3 PHF8 PI15 PI4K2B PIK3R3 PIP4K2A PITPNA PKLR PKN1 PLS1 PLXNA4 PLXND1 PMM1 PPFIA3 PPFIBP2 PPIAL4G PPIC PPIE PPIP5K1 PPM1B PPP1CC PPP1R12B PPP1R13B PPP1R2B PPP2CB PPP2R1B PPP2R2C PPP2R2D PPP2R5A PPP2R5C PPP3CB PPP4R3B PPP4R4 PRDX2 PRDX4 PREX2 PRKAA2 PRKACB PRKAG2 PRKAR1B PRKAR2B PRKCA PRMT8 PRPF40B PRPH PRPS1 PRPS1L1 PRPSAP1 PRTFDC1 PSG11 PSG2 PSG6 PSG7 PSG8 PSMA8 PTBP3 PTK2B PTP4A1 PTPRD PTPRM PTPRU PUM2 PURA PURG PWP2 PYCR2 PYGL PYGM PZP RAB11A RAB11FIP2 RAB11FIP3 RAB18 RAB1B RAB22A RAB27A RAB2B RAB35 RAB3A RAB4B RAB6B RAB6D RAB8B RAB9B RAC2 RAC3 RAD21L1 RAD23A RAET1G RAET1L RALB RALYL RAMAC RANBP10 RANBP6 RAP1A RBBP4 RBFOX1 RBM23 RBM24 RBM46 RBM4B RBM5 RBM6 RBMS3 RBMXL1 RBMXL2 RBPMS2 RCOR3 RDX RFX2 RGPD3 RGPD4 RHOC RHOQ RIC8B RNF123 RNF2 RNF20 ROBO2 ROCK1 RPEL1 RPL10L RPL22L1 RPL26L1 RPL36AL RPL3L RPLP1 RPRD1A RPS27L RPS4Y1 RPS4Y2 RPS6KA4 RPSA2 RRAGA RRAGD RRAS2 RRM2B RRP7A RSBN1 RUNX2 RXRB S100A7A SAA2 SAFB2 SAG SAMD9L SAR1B SATB2 SCAF8 SCARB2 SCUBE1 SDCBP2 SEC14L3 SEC23A SEC24B SEC24D SEMA3D SEMA5B SEMA6A SEPTIN2 SEPTIN3 SEPTIN6 SEPTIN7 SERPINA2 SERPINA6 SERPINB12 SERPINB8 SETD2 SETSIP SEZ6L SFPQ SH3GL2 SH3PXD2A SHC2 SHMT1 SIRPB1 SIRPG SIX1 SIX5 SKOR1 SLC22A10 SLC38A4 SLITRK5 SMAD3 SMAD5 SMARCA1 SMARCA2 SMARCC1 SMARCD3 SNAP91 SNRPB2 SNRPG SNRPN SNTB1 SNX1 SNX12 SNX32 SORCS1 SP140L SPECC1L SPIN3 SPOCK3 SPTB SPTBN2 SPTBN4 SRGAP2B SRGAP3 SRPK1 SRSF12 SRSF3 SRSF4 SRSF8 SRSF9 STAG1 STAG2 STAG3 STAM2 STAT5A STAU2 STK10 STK24 STK25 STK38L STK39 STK4 STMN2 STOML2 STRBP STRN3 SULT1A2 SULT1A4 SYNE1 TACC1 TAF15 TAF1L TAF9B TAGLN3 TAOK1 TAP2 TARS2 TARS3 TBL1X TCEA2 TCEAL2 TCEAL5 TCEAL6 TCERG1L TENM2 TENM4 TERF1 TEX15 TFAP2A TFR2 TGFB1 TGFBI THBS2 THBS4 TIA1 TIGD5 TJP3 TLE4 TLK1 TLL1 TLL2 TLN2 TMED9 TMOD1 TMSB15B TNPO2 TOM1L2 TOP1MT TOP2A TOP3B TOR1AIP2 TOX3 TPM1 TPM2 TPM3 TRA2A TRANK1 TRAPPC2B TRIM2 TRIM67 TRIOBP TSC22D2 TTC12 TUBA1A TUBA1B TUBB2B TUBB4A TUBB4B TUBB6 TUBB8B TUBG2 TWF1 TXNDC5 U2AF1L4 UAP1L1 UBE2B UBE2D2 UBE2D4 UBE2E2 UBE2L5 UBE2NL UBE2V1 UBP1 UBQLN2 UBTD1 UCK1 UGGT2 ULBP1 UNC119 UQCRHL USF1 USP13 USP27X USP4 USP9Y UTP14C VAMP2 VAPB VARS2 VPS26B VPS4A VWA2 VWF WASHC2C WDR5B WNK3 WNT5B WNT7A WNT7B WWP1 YBX3 YES1 YTHDF3 YWHAB YWHAG YWHAQ YY2 ZC3H11B ZFAND5 ZFP36L2 ZHX3 ZNF362 ZNRF1 ZSWIM6
